Paper: PMC8569324
Source: Rummagene, which extracts columns of genes from supplementary tables. Genes are given as human symbols even where the study used another organism, and not in the table's order.

Column: mmc3.docx-0-Target
Caption: Multimedia component 3
Genes (6): APP, BACE1, CYBA, CYBB, NCF1, NCSTN

Column: mmc2.docx-0-Target
Caption: Multimedia component 2
Genes (7): APP, BACE1, CYBA, CYBB, DLG4, NCF1, NCSTN
